Source: Rummagene, which extracts columns of genes from supplementary tables. Genes are given as human symbols even where the study used another organism, and not in the table's order.

Genes (9): MCM3, MCM5, MCM4, MCM6, MCM9, MCM10, MCM8, MCM7, MCM2
Column: fgene-12-587017.nxml--Unnamed_0
Caption: those in normal lung tissues with the fold changes of 4.099 and 6.446, respectively (**Table 1**)  The significant changes of MCMs expression in transcription level between different types of lung cancer and normal lung tissues (ONCOMINE database)SRF(MCM1)MCM2MCM3MCM4MCM5MCM6MCM7MCM8MCM9MCM10

Paper: PMC8079985
